Paper: PMC7560011
Source: Rummagene, which extracts columns of genes from supplementary tables. Genes are given as human symbols even where the study used another organism, and not in the table's order.

Column: materials-13-03992.nxml--Processing_Conditions; materials-13-03992.nxml--Group
Caption: with other composite HPL from recycled materials (borax and papers) with higher density [52]. **Table 2**  Standard deviations for all groupsG1G2G3G4G5G6G7G8
Genes (6): BAG6, C6orf47, CLIC1, GPANK1, MSH5, PRB3
